Paper: PMC11341939
Gene lists read by software from the paper's tables and supplementary files (Rummagene). Names were converted to human gene symbols, whatever the organism studied; row order is not kept.

Column: mmc1.docx-0-Genes
Genes (11): MMP9, DMP1, IL6, IBSP, IL10, MMP13, BGLAP, GAPDH, SPP1, TLR4, MMP8
